Source: Rummagene, which extracts columns of genes from supplementary tables. Genes are given as human symbols even where the study used another organism, and not in the table's order.

Genes (1473): NOL6, HSPA2, NRGN, GPKOW, CDK3, JPH2, SNRNP40, PLK1, ATP6V1G2, ECI2, NHLRC2, ASXL2, DLGAP4, ABCF3, CRNKL1, ATRIP, APBB1, SLX4, NKAP, RPL5, H2BC26, SF1, TCF3, PARD3, EXOG, RCOR2, PCYT1A, STT3B, SMN1, SNRPA1, STIM1, SF3A3, HMGN3, HNRNPF, PHF20L1, WDR43, HDGFL2, GTPBP1, CSTF3, OGFR, NUCKS1, RSL1D1, RRP15, RPS19, BBX, TSLIG2, RPL22, KPNA4, ADNP, WNK1, PMPCB, TRRAP, POLD4, PCBP3, GATAD2A, SFPQ, ZC3H8, RBM28, HNRNPC, BAZ2A, NSUN2, MAP2K7, TMSB10, EIF3G, KIN, NCKAP1, RPP30, PBK, CTDP1, CZIB, ZMYM4, WIZ, HNRNPM, PMS2, CDV3, NCBP2, RNF169, NCBP1, CCDC71, ATPAF1, PCBP1, POM121C, UBA1, TRMT1, MYO6, PAWR, MMAB, LSM14A, TP73, RNGTT, MGA, XPC, NOC3L, RPL4, QRICH1, H2AC18, ZNF830, MTHFD1L, ENSA, UNC45A, GOLGA8J, PHIP, H2AC14, TSR1, GNL3, PPP4R3A, CUL3, FNBP4, CEP170, AUH, MED6, HADHB, METTL16, H2BC12, APIP, TAF6L, OCIAD1, ELOA, NUFIP1, UTP14A, AKAP8L, CCDC86, CDC73, SPAG7, PRORP, ZNF512, HNRNPUL2, FKBP3, GTF2H1, CHD4, RPS10, TASP1, CASZ1, EIF3A, HSPA4L, H1-6, HELLS, BAZ1A, H1-0, MTA2, RBM26, YTHDC1, LZTS2, LYSMD3, TOP2A, CWC22, CFL1, H2BC12L, NIPBL, PATZ1, AHCYL2, TEX10, THAP12, RPP38, HMBS, HDLBP, AGFG2, TK1, MEN1, ACOT13, ECI1, ABCF1, HNRNPA2B1, SINHCAF, SRSF4, RIOX2, PSPC1, CHMP2B, INTS10, BUD23, CTDSPL2, PPP1R2B, MCM3, DAXX, TOP1, NCAPH, CLINT1, NOP56, ACSF2, CC2D1A, ATG12, PNKP, SF3B1, SETDB1, CHD7, SARNP, OSBPL8, VIRMA, POLD3, POLA1, H2AC4, ETFA, PHF5A, PPME1, ACO2, BCOR, RPL28, C1orf35, ZMYM2, SON, H2BC13, BTAF1, KPNA2, HSPA4, SLC4A1AP, OAT, SART1, PPP1CB, RPL7, DDB1, N4BP1, AK4, PAXIP1, CSRP1, CBFB, BCL9, ARL3, PSMD3, UTP20, SUMO3, PABIR1, RPRD2, NIPSNAP3A, ATXN2L, SREK1, TDP1, PPP1R14B, NBN, RSBN1L, ZCCHC8, NIFK, PHB1, PDHA2, SRP14, TMA16, PPP1R11, OTUD5, SF3A1, GSE1, NOP2, SLU7, GATAD2B, ARMC1, DHX38, GTSE1, SNX6, RPL10, MAP4, SLC25A5, RAD17, RPL17, PRCC, HSPA8, NUMA1, HAGH, SFMBT1, RPL7A, CCT5, CHMP2A, NFIA, GLUD2, CBX2, PLRG1, PHF23, MVD, ME1, GTF2E2, KMT2E, PRKRIP1, PHF2, DR1, CHRAC1, RPS14, DSP, PAN2, ANLN, RTKN, CCDC59, EIF5B, RGPD2, GPN1, RPL36, ACIN1, SCNM1, RPL35, CCNT1, PTPN11, ORC2, BOD1L1, PHB2, UQCRC2, DYSF, LRRC59, DEK, PDAP1, PHC2, MATR3, SNRPE, VPS72, ATP5IF1, ZNF687, CDK13, KDM4A, SNCA, DNAJA3, BLNK, RMI1, OCLN, CBL, CPSF6, YWHAH, PRR12, LYAR, RANBP2, NOL8, ZZZ3, MDN1, SUZ12, DHX37, H1-1, PELP1, UTRN, MFAP1, CDC37, SRSF10, HEATR1, TRA2B, UBXN7, INTS15, MAPRE1, MKRN2, SMARCC1, PRRC2B, ATF1, PCF11, REXO1, XRCC6, HUWE1, POGZ, GPI, ZNF706, CDYL, WBP4, RBM10, ZRANB2, COPS7A, UTP3, NDE1, USP36, LDHB, PQBP1, PCLAF, RPL27, UBE2E1, HMGB1, AASDH, THUMPD1, OBI1, HMOX2, ABCF2, DDX27, HAT1, TMLHE, DCUN1D5, TFIP11, ZNF281, BLM, POLD1, UHRF2, HNRNPDL, RNF114, ZC3H15, TEFM, DGCR8, PLA2G4D, HMGN4, CAVIN1, PNN, NACA, ZFHX4, FAIM, ACAT1, PPP1R2, TRA2A, HNRNPR, EIF4A1, ZC3H18, PRKDC, RPS27A, RECQL, ZNF148, DIMT1, MBD1, RCOR1, ATP5F1B, SMC3, RPL21, FHL1, ZNF618, NNT, LASP1, HNRNPA0, NOL7, CUL4B, BRD4, NOL11, NONO, INIP, SRSF5, ERCC3, H2AC11, MPHOSPH6, GLS, OTUD7B, AHNAK, KPNA6, THRAP3, ZNF639, SAFB2, SH3GLB1, RRN3, ZMYM3, PCBP4, CLASRP, TTC33, RBM6, ADAR, PHF21A, FRG1, GMPR2, RRP12, BRD2, YY1, UTP18, DLD, SSRP1, OGT, TSSC4, KRT18, NCK2, RGPD4, CUEDC2, KRR1, UBE2K, EIF5, NOSIP, INTS4, TBCB, SMARCAD1, UBE2E2, KHSRP, VCP, EAF1, QSER1, SNF8, H1-3, GGCX, HSPE1, PDCD4, MPHOSPH8, VCPIP1, PAXX, ZNF609, SMARCA2, STK38, CCT3, ZNF740, KMT2B, THYN1, SRSF3, ARPP19, EMD, AHCTF1, RRP8, HEATR3, PRP4K, PARG, DNTTIP2, KIF5B, PAGR1, PDLIM5, KDM2A, FAM169A, SRBD1, SETD5, EHMT2, MED27, TIMELESS, AGFG1, HSP90AA1, RSF1, ZFAND6, RPS3A, RPL31, UTP25, EIF5A2, EPC2, FBXO45, UBA52, EIF3E, RPS21, HMGA1, AHSA1, TADA1, ALKBH3, PPP2R5C, NDUFAF4, AKAP12, ALG9, PPIF, ARFIP1, CHAMP1, RNMT, GTF3C5, FOXK2, EIF3C, VPS33B, ZMYND8, MEPCE, PCNA, DHX36, EPB41L2, RBBP6, EYA3, NEXN, NSD3, H2BC15, PTPN2, LARP1, STMN2, ZBTB7A, DRAP1, PFKP, CBX5, SETD2, NEBL, H1-10, PES1, PUM3, PSME3IP1, RYBP, E2F6, SUCLA2, TRIM28, PUF60, IGHMBP2, ZNF462, DBR1, PCMT1, PCNP, NUDT21, SMARCC2, ZNF217, NCOR1, GOT2, WDR74, AHCY, TLN1, ALDH9A1, GOLGA8H, TERF2IP, ARID3A, HSPA1A, MORC2, CAST, JMJD1C, ZNF592, UTP11, CHMP4B, UBE2E3, DNAJB1, PWWP2A, TSNAX, SMARCD1, SNW1, MRPS28, USP1, GIPC1, HNRNPD, PSIP1, GPATCH11, EHMT1, PARN, FAM50A, MTA1, PDCL3, ATF2, DOT1L, BTF3, CCT4, GFM2, TRIP12, CNN3, PIN4, LIMA1, MSL3B, GTF2F1, GAPDH, ARPIN, PTCD3, HMGN1, STARD13, VRK1, EIF3D, WAPL, SERF2, RPL27A, STIP1, HMGB3, PDCD5, PPIG, CAPZA1, ELAC2, RCC1, TOX4, PCGF1, NUP153, PAPSS1, CALU, EIF2B3, ALYREF, HNRNPA1, ATP5PO, HSP90B1, CKS2, GTF3C4, G3BP1, KHDRBS1, KPNA1, EMSY, MED1, MSH2, PDS5A, ATP6V1E2, CFAP20, NUDC, KAT7, CKAP2L, DDB2, NOPCHAP1, SDHA, ZNF638, EIF4G2, NCAPG, RBM25, H2AC6, PFDN2, PKN2, NAB2, PTBP1, GATB, RNF113A, XRCC1, TAF2, NOLC1, ZC3H14, SUB1, CDKN2AIP, NUP98, THOC5, GTF2I, PAICS, SRSF6, MCEE, MCU, KDM3B, ZNF800, APC2, SENP6, EDC3, ARPC2, EML4, PHF10, AURKC, AURKA, CUL4A, EEF1G, KRI1, EBNA1BP2, RALY, RIF1, LIMD2, H3-5, EIF5A, DDX23, NPM1, XRCC5, CNN2, TASOR, GPATCH8, ERCC6, EP400, DHX16, EPB41L3, MAGOH, DNAJC17, HINT1, PABIR2, BEND3, SOD2, TPR, MCRS1, STRN, AIMP1, HMGB2, RPL10L, CUL1, THAP4, H2BC1, H3C1, RPS4Y2, RPL14, C19orf53, FANCD2, INCENP, CHERP, SCAF11, RPL23A, IWS1, MYBL2, PHF3, RBBP7, ORC4, CHMP1B, KIF2A, RBM34, MYL6B, HMGA2, SUMO2, CTCF, TPX2, MRTO4, MRE11, ZNF532, OXCT1, ZBTB34, PARVB, PSMA7, RBM14, UBTF, HDGF, ABRAXAS1, STK33, JADE3, SETD3, AHCYL1, HNRNPH2, ZRANB1, WAC, LMNA, H2AJ, WBP11, DDX47, FEN1, TERF2, SLC25A4, CKAP5, CBX3, TCF19, YEATS2, ZNF536, EP300, USP22, DDHD1, DDX52, RBBP4, CEP290, AIF1L, TP53BP1, XPO5, CCDC124, SH3GL1, PSMA8, PHAX, TRIM33, RPA1, BPTF, GNL3L, H1-5, HLTF, CREB1, C1orf198, PRPF4, H2AC20, CCT8, ANXA2, OTUD3, RAD51AP1, GNL2, NELFA, RANBP1, RBM17, SPECC1L, ZC3H4, LCORL, PRPF8, INO80B, DDX42, MYBBP1A, DLAT, PTMS, EIF3J, SLC27A4, NEFL, MDH2, TOP2B, KDM2B, PYROXD1, ATRX, FSAF1, RPL24, SFMBT2, CPNE1, TRIR, SUGP2, ZNF384, ANAPC16, BTF3L4, CENPV, FAM133B, MECR, PPM1G, NUCLEOLIN, TBL3, USP10, SUPT5H, HSPA9, AFDN, UBE2M, H3-4, WRN, TMA7, C9orf78, WDR70, DDX21, MED4, PPP2R5D, RBM20, ARPC5, SMC4, CCT2, ACLY, RPS23, STAT6, ZBTB7B, SUCLG2, C1QBP, NOP58, MBD2, PNPT1, RFC1, RPL18A, NFIC, CYCS, ALDOA, SPIN3, PPP1R14A, UBE2T, DMD, HYDIN, TXNDC9, RNF40, EXOC1, RPL29, CHLSN, MNAT1, ETFB, FLYWCH2, HADH, BAG2, POM121, SNRNP200, LIG1, DHX9, SF3A2, CRTC3, HDIP1, LIG3, SAP30BP, H2AC25, SHMT2, HSPA6, ATP5PD, FANCI, MRGBP, SART3, TP53I11, SEPTIN9, SSB, POLR2A, GPALPP1, ASPSCR1, AURKB, SHROOM2, RSRC2, PRR3, CANX, GLRA1, TRAP1, MRPL47, API5, SLC6A7, HNRNPCL1, SYMPK, CCDC137, THOC2, NACAD, PGAM2, PRPF6, PSMA1, RBM33, RPS6KB1, PRRC2A, RPS7, PHF6, RBM15, MAP2K4, RDX, HCFC1, MASTL, EBAG9, POLR1G, HYCC1, SERBP1, LEMD3, NDUFAF7, RGPD1, SMCHD1, ZNF174, BMS1, DIS3, RTF1, YAP1, HMG20A, LIN54, SRRM2, SUPT16H, KDM1A, ZFP91, DDX17, RBMX, RTTN, NKIRAS2, FER, SLBP, PDS5B, HP1BP3, CRIPT, WDR12, ANKRD11, LSM12, CCDC117, RPL3, GINS3, POLA2, CDC5L, PPIL4, SRSF12, DNMT1, DTD1, RREB1, DDX39A, CDK2, ERF, EIF1AX, TTC12, BCLAF1, ACAA2, STK38L, ZNF207, RANBP3, USP19, PUS1, ARFGAP2, KPNA5, NUP50, ME2, LENG8, PML, RNASEH2B, VIM, USP7, TAF3, DFFA, TESK2, REXO2, MKI67, ACOT9, CDCA2, MYH9, FUS, RGS10, PWP2, MTA3, DNAJC8, GTF3C2, PHC1, NCOA6, RPL10A, NUP133, BUB1B, RPS9, ME3, AFG3L2, EED, RBMXL1, MLH1, SYNCRIP, MB21D2, GTF3C1, ZBTB4, PPP2R5A, HDAC2, ICE2, H2BC14, PRDM2, DIDO1, TICRR, KIF20B, UIMC1, SCAF1, GEMIN5, COIL, MACROH2A2, GLUD1, HDAC1, TBC1D24, CIC, NKRF, TCF20, PRDX3, PRPF38B, S100A11, BBS9, HNRNPL, IRF2BP2, RCOR3, KIF23, CARHSP1, PAPOLA, ARID1A, DHX15, KIFC1, RECQL5, MOB3A, SNRPA, CALD1, MPHOSPH10, ARID4B, UHRF1, EEF2, YARS1, AP2A2, AATF, SSBP1, ORC3, POLE4, HMG20B, CCNH, AFF4, POC5, MIDEAS, TRPS1, TOM1L1, ARHGEF17, H2AZ1, ZC3H11A, HSP90AB1, BAG6, CCNK, PDHA1, RBM5, ELOF1, LDHA, OR4Q3, USP48, TARDBP, RPS11, CACYBP, ELAVL1, CLASP2, H3-3A, C1orf52, USP13, RPS20, LARP7, CORO1B, ECHDC1, C1orf174, LRRC40, RAD21, EIF4A3, BRPF1, ZNF608, TLE3, NFX1, MRPL39, IARS2, CWC15, PPWD1, LUC7L, NUSAP1, HIRIP3, YWHAZ, SAMHD1, DKC1, KHDC4, RPL9, NAMPT, MORF4L1, FTSJ3, RPL34, SAP30, TIMM44, RBM39, UBE2V2, CMAS, RGPD3, H4C7, PCBP2, ARHGAP5, RAI1, RRS1, UBE2S, PAK1IP1, NECAP1, TXNL4A, ATP6V1G1, RBM27, STAG1, GMNN, SAE1, KIAA1143, ABITRAM, SLC25A6, SENP3, STEEP1, SET, RACGAP1, ILF3, PDLIM3, CTTN, BUD31, WDHD1, WDR4, STRN3, SRCAP, KIF22, ZHX3, ATP5F1A, SPIN1, BRIX1, NUP214, SMNDC1, CMTR1, CPSF1, TES, PRRC2C, RPAP2, DDX24, FMC1, PPFIA1, TXNRD1, ARL6IP4, RPL11, DUS1L, SNX9, DDX31, PLIN3, ALDH18A1, ZNF512B, WDR46, HEXIM1, NCK1, SF3B2, PPP1CA, ALKBH5, UPF1, GPATCH1, SUGP1, DDX3X, ZNF318, PDLIM1, RCC2, COPS7B, RBBP5, CS, FAM76B, TBC1D13, CDK9, MSH6, RFX5, LUZP1, SRRM1, PRDX1, RAN, H2BC18, PAPOLG, CFL2, HNRNPAB, CCDC82, SDAD1, EIF4G1, PRR15, NCAPH2, CHMP1A, CNP, PSME4, HIC2, DDX10, PPP1CC, MACROD1, PSMD4, RPL30, YLPM1, ANXA1, BRD3, HNRNPU, UBXN1, ZBTB10, PRPF3, RPS25, H1-2, SEC63, HMGCL, CHAF1A, MEAF6, ZNF644, ZNF804B, ZMAT2, H2AC7, NCBP3, TLE1, SATB2, MORF4L2, EIF3CL, SLC25A3, SIN3A, ATF7IP, BRCA1, DUT, UNC119B, MAGOHB, TADA3, RPS8, FKBP5, MTHFD2, SMC5, EIF2S2, NDUFV3, MAPK13, MAGED2, ESF1, TTLL12, JPT1, RPL7L1, BRMS1L, HSPD1, LRRC41, SUDS3, SURF6, H3C15, AGGF1, SCML2, RPL19, KCTD16, CHD8, RB1, TCOF1, ESRRA, CD2BP2, H2AC12, DPF2, CSDE1, WDR45B, WRNIP1, CEP70, RRP1B, EEA1, PGAM1, CHTOP, GTF2F2, HADHA, PGAM4, EIF4EBP1, XRCC4, SARS2, NOP14, RPS4Y1, DCPS, SEC61B, IDH2, SS18, EEF1A2, ATP6V1E1, EXOSC10, SNRNP27, DDX5, GRPEL1, TUT1, ZNF516, UBB, KAT6A, RTF2, METTL1, ARFGAP1, CFDP1, DDX41, SMARCA4, KIF2C, LPP, PTPN20, FUBP1, DBT, TAGLN2, XRN1, IRF2, HNRNPH1, RPSA, NSD2, XAB2, SLTM, DBNL, PTRHD1, MDC1, SETX, NASP, PRPF31, RPS6, NCOR2, DDX18, CDK12, STMN1, CDC40, NSMCE4A, HMGN2, ARL14EP, RPS6KA4, NVL, THUMPD2, STOML2, SMARCAL1, CHD1, SIRPA, SEC16B, H2BC5, IK, PRMT5, PHC3, BAZ1B, U2SURP, PBRM1, CPSF3, MSL1, MRPL12, TMPO, DDX46, RTEL1, MBD3, FABP5, PPA2, TUFM, MACROH2A1, RBM22, NACC1, ENO1, RALYL, EDF1, DDX1, SP100, PPIA, ARFIP2, FIP1L1, H2AZ2, MOB3B, PARP1, MAPRE3, DUS3L, ZNF787, SPEN, CREBBP, PPAN, SPART, DLG3, TRMT6, SEPTIN5, CHMP5, PPP2R5E, KIF4A, S100A10, SMARCA5, AP2A1, NSRP1, NAT10, HTATSF1, LMNB2, CHAF1B, NSFL1C, MTREX, NOP9, DDA1, PTBP3, NELFE, SIN3B, PACS1, GIGYF2, CAPZB, DDX39B, PA2G4, PPIL2, PHLDB2, CSNK2B, ZNF280C, KARS1, MECP2, SMARCA1, H1-4, IRF2BP1, FKBP4, UBN1, SELENOH, FH, WDR33, TLK2, TRMT10A, LRPPRC, ARID2, TP53, ACADVL, MAGED1, ATXN3, TAGLN, POLD2, ECT2, CIAPIN1, ZFR, EIF4H, ZC3HC1, ILKAP, CSRP2, APEX1, C19orf47, SAFB, NUFIP2, HIBCH, H2AX, NFYA, INTS12, H2BC21, PPP1R14C, PSMD9, H4C1, GABPA, PLS3, EEF1A1, CWC27, CDK7, RPS3, SNRPB2, HNRNPK, THOP1, ZNF326, RPL13, ABT1, MRPL44, UBC, NCAPD3, ZYX, TCF25, EIF1AD, RPS4X, DCAF1, ARID3B
Column: pone.0357103.s003.csv--genes

Genes (5): RPS4Y1, SNCA, ZNF536, HSPA2, PHLDB2
Column: pone.0357103.s004.xlsx-up_candidate_genes_GO-geneID

Genes (8): SAMHD1, NAMPT, HMOX2, KPNA2, TXNRD1, BLM, XRCC4, MTHFD2
Column: pone.0357103.s004.xlsx-down_candidate_genes_GO-geneID

Paper: PMC13588385
